Paper: PMC12015982
Gene lists read by software from the paper's tables and supplementary files (Rummagene). Names were converted to human gene symbols, whatever the organism studied; row order is not kept.

Column: Table3.XLSX-jVenn-up-HBB
Genes (344): ITGB1BP1 COL8A2 ACAN H3C15 EIF4A2 CLNS1A H3C12 SFT2D3 KLHL21 H4C4 PPP2R1A BCL2L10 RMND5B DCAF15 FAM117A SLC75A1 H2AC4 H2AC7 GLT8D2 XCR1 RPS6 SLC6A18 RCAN1 CRLF1 SPARC CCDC9 STARD10 TGFB1 SCARA3 CNMD FBXO2 SNAI1 PTGES TMBIM4 PEMT S100A4 BCL2L2 HTRA1 TNFAIP6 CYTH3 SLFN12L FOXF1 SPATA31C1 ICAM3 GNG4 SPAG4 TC2N DOK2 JUNB PIGY RPL36 TFR2 COL2A1 TMEM45A KLF4 RPS25 POLR2C XPOT PRM2 TREM1 CLPTM1L H3C2 FOS MED11 SLC5A3 SLC25A37 NR1H3 ST6GALNAC1 EIF1 HMGCR SLC36A2 CCND2 DEPP1 CD81 DEXI INTU RPL31 CD99 NANOS2 DLX4 JADE3 FRRS1L SFRP5 CTSF FPR1 PVALB H2AC11 TOB1 ITGBL1 FMOD HFE PKD1 LUM PMM1 CHI3L1 TBCEL HLA-DRB1 TFEB PLCXD3 RP9 BAG1 COPG1 KCNJ2 PTP4A3 CAMTA1 ZNF521 PGF COL9A3 CTSD HBA2 BAMBI PABIR2 CHSY1 NSG2 ABCB11 RHOB GAS1 SCRG1 LANCL1 H3C8 HBA1 NFIL3 LRRC15 MARVELD1 SERPINA5 LTBP4 COMMD6 TNNT3 MAP3K20 ANKH COPZ2 TWIST1 SERPINA3 HBD CAMP H2AC21 LAT ENO1 GPR25 NRN1 LTA GREM1 CRTC2 CYP1B1 H4C2 ACP7 HPN MACO1 IRX3 ANGPTL6 SOCS3 FNDC1 FUT4 NCAN AMIGO3 PLXDC2 MPLKIP KCTD12 ZCCHC3 GSX2 H2AC15 ECM1 ADGRF1 RPL19 DARS1 C1orf21 CHN1 MYO5C PYCR2 GOLGA8B RELL1 SGK3 CEBPG SIAH1 PRDX6 YBX1 PTGER2 PODN MYO1C BNIP3L NXPH4 SCG5 H3C7 CLEC3B RPL18 RUSF1 TMEM128 DSEL COL1A2 RBM38 ARHGEF9 CRTAP CHPT1 FUT3 BRI3 IER2 TBXT ZFP36 NXF3 CCDC97 RAB6C ZNF853 ZNF234 TRIB3 METRNL FLRT2 H3C13 PRDX2 DNAJC9 FN1 MGP PDPN SKP2 INTS3 GAPDH PMVK NUPR1 RPL13 LGALS3 KRT16 LOXL3 ID2 TIMP1 OTOP3 APLN TXNRD1 H2AC19 TCHP COXFA4 SLC2A3 MAFB DICER1 PF4 ZNF22 S100A1 FAM162A LRP12 LYPD5 SAT2 PRELP PTPRB AP3M2 NOL3 DEFA3 S100A9 H2BC3 TRMT112 TSHZ3 CFHR4 THADA AHNAK2 POLR2J2 C1RL NOC3L PCBP1 LTBP2 GPM6A MFAP4 TRPV5 CCL5 ITFG2 ANKRD37 NQO2 RPL15 LZIC H4C5 RNF138 RGS11 PCOLCE2 ALOX15B MEF2D SOX11 UBXN11 CRIP1 RPS29 COXFA4L2 HSPA1B PLOD1 SLC26A1 DGKZ SMCR8 SFSWAP HMBOX1 ENO2 CDK2AP1 COMP P3H1 TPCN2 FAM229B DCN SPATA31A1 HES6 UNC50 GUSB RAMP3 CLTA CEBPB JUN KLF2 RPL41 CARF SYNPO VILL IVNS1ABP H2BC11 PRRX2 ATF5 RPS2 H1-1 ABCB6 GLTP KCNG1 HHIPL1 RGS2 NKG7 ANAPC1 H2AC13 HLA-DRB5 LAMA4 PTTG1IP CP PER3 S100A8 TRAPPC12 IGFBP4 FOXO1 SAA1 AEBP1 TLR9 ZFX KBTBD6 CILP2 PPBP CYP26C1 TGFBR2 KDELR3 RGCC PMP22 MRPS14 SFPQ CST3 THAP8 H2BC12 RABAC1

Column: Table1.XLSX-GSE56081_diff-id
Genes (2221): NNMT ADIRF SARAF NOTCH3 DNAJC4 ITGA11 PDK3 SAT2 DLX6 SCX FKBP7 SYT13 SCARB2 SNRNP27 RAB6A POU1F1 FLOT1 CDHR5 TMEM253 ADAM9 HSPB8 ATG9A TMEM14A SLC35B3 IDI1 PAX1 ITFG2 ZNHIT1 PFKFB3 RBP4 TRPM2 SPARC MMP3 ATP6V0B COL4A1 PIGT ACRV1 CAPRIN1 RUFY2 TRIM36 GLTPD2 PKHD1 TUBB6 CAMK2G BCAS2 SRMS OCA2 LY6G6F KCNJ11 VAMP4 KTI12 COMMD6 F8A1 XCR1 NDUFAF3 DPPA4 ZNF3 HEPH SPON2 ARAF ORC4 CLEC4A ARL2BP SPAG4 NRGN KDM6B CLCN2 CA9 LANCL1 POLR3C ZNF521 ADM ITGA2B DRGX GREM1 CYTH1 ADCYAP1 SPANXA2 ACOT13 RNF138 CYP26C1 C12orf57 ZFP36L2 DNAAF3 MT1G RHOBTB3 LTBP2 CPVL FAM162A RER1 ODC1 GPRIN1 ZNF443 SLIRP RPL41 HEXIM2 GOLGA8A GADD45B ASAP2 ADH5 MSMP AK1 EIF2B3 E2F1 ERI3 FAM3C ALDH16A1 SOCS3 ADAMTS9 STEAP1 SAR1B CRTC2 ZSCAN18 PRRT1 TLR9 CIMAP1A LCOR GPX7 TRAPPC10 MEIS3 DNMT3A UBE2R2 PDXP SAP30 TIMD4 TXNRD1 KCNK6 OR7A10 DBNL HES6 ITGAM CSTB PEX5 PABPN1 RSPO3 INO80E ADORA1 CFDP1 CD247 MYG1 PCLO PDCD7 ELL DCAF17 FABP3 DRAP1 MRPS7 FSCN3 RNF19A MANBAL PYCR2 OR4A16 MGAT1 TC2N LRRC10B PPFIBP1 CCDC39 PTPRCAP WWTR1 WDR82 HNRNPH3 SCG5 ENO1 BCL2L2 ITSN1 NSD2 NCOR2 PURB LYPD5 SLC22A17 PSMG3 MACO1 IL27RA WBP1 ANKRD40 WNT2B VPS25 LRP1 ZNF646 IGLL1 FRMD8 ERLIN1 ELOC FOS CCNI HMGCR SLC26A1 RPS2 SAMD4B VTI1B CCR7 SRSF11 SLC25A29 APLN H3C4 ZNF347 SLC2A11 PRPS1L1 TESC HOMER3 STX8 CCN5 FABP5 H1-4 TKT CD81 FADS1 MRPL19 PLXNB2 TBCCD1 INHBA APOL6 SYNPO2 ABTB3 H3C6 TP53I3 LRP12 HDAC9 DUOX1 NDUFS6 MYH7 CCL3L1 ADAMTS1 NHSL3 SPATA31A1 ESR1 CDON FHL3 ASAH1 PPP1R14C EGFL8 DGKQ HFE CAVIN3 GNE RPL37A SMAD1 NEK6 PALM2AKAP2 MPC1 NFATC2IP RPS27 PPIH HNRNPA0 FAM89A NEXN NXT1 MFN2 LAMC1 NFKBIA FTHL17 RCAN1 ANKRD9 CDH6 LRPAP1 PPP1R35 NQO2 ENPP2 CDC26 TMEM190 TLNRD1 FAS PRMT2 CCDC90B NFIL3 VMA21 SPEG SSX2IP ZNF234 TIPARP ZXDB COPZ2 SERTAD1 ZNF787 H2AC11 DALRD3 KRTAP4-2 SLC35A2 TGIF1 EHBP1 LGALS7 PORCN CHADL RAPH1 GPR146 GTF2B RDH13 HBA2 SMPD4 CD1B ASRGL1 SEC23B TRIP13 PEBP1 CFD BEND6 CUL7 OR10A5 EIF3I TNF SNUPN MICAL3 SCOC NPC2 SNX8 PPP1R15B SLC24A3 CS RHOT2 FBXO2 RIDA DNAJC8 FBXO32 HNRNPF H2AC13 ACE TFAP2B MALSU1 ARL8A TIMM10 CCNB1 CAMK2N2 SLA2 EYA1 PDZK1IP1 PRICKLE3 OTOA MED11 F2RL1 POLRMT PDSS2 SGK3 PIP4K2A OTOP3 BCAR1 TIMP4 GSTT1 NAT8 KIFC3 ANP32B SLC2A3 AFF1 KCTD18 OTOP1 MRPL4 SFRP5 MPLKIP SYBU VKORC1 ZNF324B CHRM2 PDE7A CKS2 FAM20C GRIPAP1 IGIP GALNTL5 ZNF383 SFPQ GMPR FRAT2 RBM38 IRF1 FOLR3 LYSET NPEPPS RBM5 PPIB RGPD8 MTHFD1L OR5AS1 TSR3 NDUFAB1 NDUFA6 BCL2L10 MINK1 FBH1 BTC SOX11 MRPL50 BTF3L4 BSDC1 ABCC4 LRRC40 B4GALNT2 DEFA3 SERPINE2 PGCKA1 BCAP29 RETREG2 ATXN10 DEXI FUT4 DOK3 H2BC3 SIAH1 NUP62 KRT20 CRH JADE3 H4C5 RIOK2 LOXL3 PHAX PCDH20 SH2B3 POLE3 LYSMD3 CENPT MYCL UBXN4 CACNA1S MRPS17 POLR2J SH3BGRL3 COL8A2 GZMB USP8 H1-0 GUSB RBBP5 KIF1B SCARF2 SEMA4D PEX39 QSOX1 HTR7 GPR155 NHERF1 ABHD11 DIP2A PPDPF ACTR3 ING5 LGALS7B BOD1 RBM28 LZTS2 POGZ CXXC4 KBTBD6 FXN CARD19 KRT8 PER3 RIBC1 TRADD S100A1 SLC16A2 TMEM175 DCDC2 ICAM3 SUOX CNRIP1 NR1H3 RABEP2 FRG2C INSC SPATA31C1 SCRG1 C1orf50 H4C13 SHISA2 SERPINB6 TMEM167B AAMDC CILP2 MROH1 SRSF10 KLF8 MEOX2 SNCA ETFA TMEM177 PHC2 NOD1 RIPOR3 TMEM132A MAFK DPY30 GAPDH ITPKA CLEC3B WDR41 ZCCHC3 DRC9 COX7C CIRBP CCT3 CORO2A PMP22 RNASE9 CCT2 COA1 MFAP2 FOXF1 ZNF302 OTUD4 CTNNAL1 DEFB119 CCND2 COA6 DNAJC12 CHTF8 USP20 ZHX1 COL3A1 LPAR4 SIVA1 TIMP1 TAF9 HAVCR1 NDUFA8 RAD51 UBE2B HELB IFI16 MEN1 KRTAP10-10 SLC10A1 MAP3K20 LRRC4B PRDM2 SYK LIPA TSPO H2AX CDV3 LRRC46 EVI5L RAB37 CTSD PPP3CA EEF1G TIMM44 PHF19 LOXL2 S100A4 TAC3 GLUD2 LMAN1 BTRC ZC3H12B DST NUDT16 KCNC4 TUBB2A PFDN2 RAB9B B3GNT7 B4GALT7 CEBPG CLU CRLF1 CLDN15 CAMKK2 SLC51B PIK3AP1 TXN2 DIPK1B NMRK1 APOD IL6 ZNF263 IRAG1 RNF14 SLC23A2 HAX1 BEX4 H1-1 EIF4A2 ACHE METTL23 EIF2B5 ABCC10 SLC29A4 LGALS9B VILL ANKRD36 ADRB2 H2AC21 TBX22 LMNB2 WIPF2 KMT5B IFT172 TMEM132D ECM1 PLSCR5 UNC50 PDPN BAX LAMA4 CAST FHL2 CHN1 UBA5 IFITM3 TMEM18 LUM ANKH ACO2 ZNF764 PICALM BRD9 SATB1 DUSP1 FOXO1 SLC7A6 PIGL PFKFB2 MTUS2 PMVK RPS17 OR5D16 NBPF14 COPG1 FNDC3B SPC25 OR2W1 NOP10 DCTN3 NFKBIB MARVELD1 LMTK3 RPL27 RASSF7 CTSB GAGE10 ZNF275 TMEM150C TET1 SULT1A1 HHIPL1 GNG13 TSPYL4 CRIP2 MBP ANGPTL6 COLGALT1 EFCAB5 FLRT2 FASTKD4 CCDC9 PRKCI MRPS14 SNRPA1 CARD10 RXRA INPP5A NFIB MTDH CDK4 CHI3L1 OTUD7B H2AC15 INTS12 PRDX4 SRI CARD14 ADGRF1 AHNAK2 KLF4 COL4A3 PAPOLB INTS3 IARS2 SMIM7 DNAJC9 HPD TTC9C PAPSS2 H2AC16 POLR2J2 GAS1 FAM204A PHF21A GAS6 MIMS1 DGUOK DISC1 RNF222 NKAIN2 OFD1 MED8 MYO5C RGL1 BLOC1S1 TOR4A SPINT2 SPRR2E CCDC93 MPI COXFA4 KCNIP2 HEXB SETDB1 PLEKHA6 HNRNPLL SF3B2 EIF3C LAT C2CD4C MAFB GCAT LTBP1 HLA-DRB5 GTF2A1 ERI2 BCLAF3 NDUFB6 PRR5L BACC1 PCBP3 NKG7 TAF12 VEGFC RNF19B CTBP2 GPM6A CHSY1 SNF8 ARPC5L RNF130 CNMD NOSTRIN OR1M1 ELFN2 WDR70 DCBLD1 TENT5C HRCT1 MCEE SH2B2 NBPF1 GRN IGFBP4 CDK10 GNAI3 TAX1BP1 CSRNP1 KCNN4 FITM1 PTPRB DPP10 RPL32 CCDC82 CFL2 PGGHG MYOD1 YBX1 CCDC9B POGLUT1 SDHA H4C15 RPS19 LRRC61 TMEM121B FAM124A TMEM59 DIS3L HSPA4 ALDH8A1 DICER1 ADAMTS15 TP53RK OSGEPL1 MRPL27 STRIP1 R3HDM4 S100A9 RAB6B DDOST CEBPB TFEB CYP26B1 RAC2 PLAGL1 AIF1L STOML1 UBL4A ENTHD1 IFT43 H3C15 FMOD PODXL IFI30 LTA PML MSRB2 DARS1 TYW1B TUBB3 ZNF260 MLNR ASNSD1 MARVELD3 ELMO2 TLR2 MORN4 PIK3IP1 TPD52 GPR108 RAB18 CNTRL ACACA SLC17A7 KREMEN1 UPK3B TBC1D2 HSPA1B TNIP3 IPO8 UCN2 RP9 PITHD1 OCEL1 UBE4A LAMTOR1 NSG2 MBD4 LYPLAL1 GIMAP1 TUB PINK1 FAM241B ING2 EHF FAM110C SLC66A1 H4C9 SH3TC1 PSMC2 ZNF14 RPS16 SIGMAR1 MIA2 ACP5 PDE5A CD74 CTNNA1 TFPI2 LIG4 NLN ALS2CL HPSE UBE2G2 AMPH DBP FUNDC2 GMFG SPNS3 LCMT2 THBS4 AEBP1 SEC61G KDSR FHIP2B SAC3D1 DAOA ARHGAP27 LAMA2 CHRNA10 OSMR BAMBI CYP4F11 DPEP2 EMC2 SORT1 VGLL2 ADAM33 AMY1C TES RRAD H2AC7 TMEM263 AP3M2 PLEKHG5 RBM20 GJC1 PLXND1 FAM117A HEXA CCDC85B COPA MGRN1 FCN2 CD80 PTCH2 PPIL1 SERPING1 TAPBP TSPYL5 SLC29A3 HSPA1A CAVIN4 SIX6 GNAZ SERP1 POU4F2 B3GAT1 ADCY7 PLOD1 TSPAN4 ITM2C CDR2L H2BC12 PRB4 CDY1B CYTL1 EED OR1N1 BNIP3L TBXT H4C2 PPP2R2B RETNLB ARV1 MBNL3 H4C12 FGF13 TSLIG1 MRPL51 H3C2 RFFL CCDC91 DCUN1D3 BHLHE41 YWHAH SNX20 ATP8B3 CILK1 CTSF SPO11 LSS DNASE2B SLITRK2 SERPINA5 SPATS2L DCAF15 NT5E MXRA8 NYX FGG CFAP97D1 ZBTB26 PTRH2 BARX1 MAVS FAIM PSMD2 CFHR4 AAR2 SUCLA2 KIN ARHGEF35 DNAJC19 HLA-DMA JAK1 RAB14 ARHGEF9 DEDD CCDC170 ACTA1 UBA1 GTF2H2 CD52 NXNL1 AQP1 SRRM2 NCAN MAPK12 ID2 TMED3 EMILIN1 S100A16 MAPRE1 RGCC PRPS2 SLC50A1 ORC3 MYL2 PRPH OR9G9 MCRIP2 ZNF584 CARF MAMDC4 SH3BP1 TSPAN2 UPF2 FOLH1 SFT2D3 POLG ART4 STIM2 DAD1 SOCS5 SLC43A3 PLPP2 E2F3 KRTAP10-9 YKT6 TNXB OR2T1 SLC52A1 TMEM63B CUL3 KATNB1 NTRK2 RPS29 GOLGA8B FKBP10 OR51A2 RAB6C SLC35E2B NSMCE1 SZT2 PSMD9 MAD1L1 OS9 CUTC MGST3 ROR1 STK4 PRND ANAPC5 PDP1 CTSL SERTAD4 KRT31 TTC14 ZNF7 CTIF IER2 TACC1 NDUFS3 PDHA2 IFTAP CAMP VAX2 XPNPEP2 FLRT3 SETD6 MT2A C5orf15 CBX6 CYB5D1 HBA1 CANT1 UPP1 POLR3D LSM14A H3C1 TUSC3 ERGIC1 SFT2D1 BPGM ASB2 SPANXC NKX3-1 WASHC5 HNRNPDL MXD4 PPBP RPL4 NAXE VPS52 SST PTCRA ZHX3 TEX11 CD63 FZR1 SREK1IP1 XPOT RBM24 PAM16 FHL1 NOC3L RIOX2 C14orf39 LFNG MICA MYBL1 SPATA45 MED9 COL27A1 MARCKSL1 CRIP1 COQ10A HHIP FUT3 CSMD3 AGFG2 AGAP5 PSMB5 CD164L2 ADRA1A SLC25A4 GIPC1 ZFP36 DENND6A SYNPO ZPLD1 PARP16 FKBP8 SNAP47 CCN1 LGMN CCNC H3C8 RABAC1 PODN RENBP ZNF8 H3C3 ORMDL1 KIR3DL2 KDELR2 SLC35B2 TTLL4 CXorf66 CCDC74A SLC5A1 SLC36A3 YTHDF2 TTLL10 SYNJ1 CRIPT MANBA STAC2 SACK1H PCBP4 SLC25A37 SORBS3 TSKU AMY2B MPDU1 KRTAP19-2 ZNF334 ACAN PPA1 AKIRIN2 PLXDC2 ZNG1F METTL3 SLFNL1 LTBP4 KRT75 PHLDA1 QRICH1 FBXW8 XBP1 PBX3 GGT6 CDK2AP1 KLHL36 PRM2 OR6K2 C2CD4A EIF2AK2 B4GALT4 PABIR2 PHB1 DCN KANSL3 MYH9 PCDHB7 MEST METTL2B FMNL3 CCDC28A H2AC4 PPP2R3C SENP6 CLDN4 HSBP1L1 TCEANC MEIOB SRSF1 ATXN7L3B PRR5 EML4 MT1X STC2 METRNL BORCS6 COXFA4L2 XRCC5 MPRIP BST2 SNX10 ACSL6 SKP1 SPNS1 FABP9 TRAPPC5 ACOX1 CBX3 NME4 SMAGP ACADL UCHL1 CLIP3 KRT7 BLVRB OAZ1 ORC5 NACA2 MCAM PKN1 MGST1 KLHL22 STOM TPBG OR2H2 DEFA6 MUS81 SMIM3 SNORC SCN8A CDC42 COXFA4L3 HBG2 PDGFB MAN2C1 PDF ATF5 H2AC19 SHC1 TNNC2 FBXO7 PCNP RAB1B LBR HBD RGS16 ATP6V1H ZNF385B SNRPB RPL22 CD79A CSNK1A1L ZNF84 NGEF CSF2 PRRT2 CAMTA1 FAM53B SLF2 CD99 HMOX1 PGAP3 KRTCAP2 GLIPR1 RIOK3 IFRD2 GADD45GIP1 PPP2CB PRNP HNRNPA2B1 PGLYRP4 ZFHX3 CPQ RABGAP1L NDUFA7 RAI2 CYP4F8 SOD3 PLCH2 MRO PPP1R7 SLITRK4 TIMM29 RAB3IP PURA TNFSF11 SENP8 OR1E1 BRI3 ETF1 FPGS PLXNB1 MFGE8 ARHGEF11 SIRAL2 EDNRA NIPBL TSLIG3B RPL19 ACBD6 OXA1L BAG1 STAT1 PTTG1IP ENTREP2 FRRS1L MAP1A CCNE2 AKR1C1 UBXN11 TMBIM1 ARMCX1 NCOR1 NOS1AP CAV1 POSTN STARD10 SURF1 THUMPD1 ITGBL1 AIP CAMLG PIGB EFNB2 RPL18 ATP13A2 ERP44 SHC4 NYAP1 NAA38 RASD1 FMO5 AHSP C1orf210 RPL36 USP31 SAMD1 GAS2L2 CYTH4 NUCB2 LGALS3 FAM234A ARMCX6 ASPA PHETA2 MS4A12 CEBPD C1orf21 IFT57 ABCB5 MOSPD3 TMEM147 PRR20B QSOX2 NINJ1 BTG2 IRX2 MLLT1 CAPZB SFXN5 ORAI1 NUPR1 EPHA10 H2BC11 LDLRAP1 MKKS DOK1 VPS53 MTX2 MRPL12 ST6GALNAC1 SMUG1 BOK MPZL2 ZGLP1 PRSS23 RUSF1 KCNAB1 STUB1 SEC14L1 ENOSF1 SDHAF2 AFTPH FARSB UBE2Q1 EPOP NEFH YOD1 CTF1 CDC23 EXTL3 CCNO COA5 PPP4R3B LPP SLC17A1 SNU13 RARRES1 CHN2 PPP2R1A ACTL6A DSG2 ERBB2 OR52L1 LAMB2 CXCL1 LILRB1 KDELR1 INSL3 CCDC30 CNIH4 CHST6 KLHL21 H3-3B SRSF7 CHD3 CYP2D6 PTGES MAGIX NDUFB8 TOX2 TNFAIP3 NLGN4Y MYO1C KRT86 MIDN TCEAL9 PITPNM3 CAVIN1 ADAM20 HDGFL3 ZBTB14 C1QTNF1 ANXA3 HADH RARS2 SMARCA4 P2RY2 CYS1 TRIP4 TERF1 CALM2 AIRE COBLL1 CER1 AMIGO3 SSR4 HSD17B14 RBMX2 USP40 SKIC3 TMEM230 MAPK1 ISCA1 CLTA CCL5 RPS6 DYRK4 SNX11 PRELP COMP DYNLRB1 CD93 RAET1G PON2 SOX5 CSRP2 ZNF503 RGS2 TECPR1 ANGPTL4 TRIR TLE3 GRK1 RSPH10B2 TBX18 LZIC ABCB6 CDK9 WDR43 FSTL3 LRRC8B ATP1A1 ANAPC1 TGFBR2 BUD31 CISH SPOCD1 BLOC1S3 TIMM8B NRN1 IRAK2 H4C6 SP1 SELENBP1 PGRMC2 SOCS6 POLR2K TNNI3 FKBP2 DOK2 ZFTRAF1 SBNO1 ARRDC3 ZBED2 DDX46 LAMB3 EXD1 ZDHHC13 MYL3 PVALB SPAST ST6GALNAC4 SLC5A10 H1-10 SKAP1 CYP1B1 BTBD3 LRRC59 SFSWAP UAP1 TOP2B PWP1 CZIB PKD1 CYSRT1 SCAF1 MRPS26 H2BC14 ZNF629 RPL10A CHD5 PLCXD3 KLF9 URM1 HPN GPX3 GPKOW GPR25 MRPL40 SPRED1 PGK1 KCTD12 FKBPL NGDN CDKN1A P3H1 NFIA SLC6A18 TSLIG3C GK2 SIDT1 ANKRD50 S100A8 GRWD1 ADD2 ITGB1BP1 RNASEK CHP2 G6PC2 RPGRIP1L FAM180A SPCS1 H3C13 SAA1 ABCB11 TGFB2 ALPK2 PCOLCE2 LMO4 GORASP1 IFNA14 GLRX2 CEP97 MAN2B2 TMBIM4 CREB3L4 RABGGTA SEC22C BCL7C NDUFS7 TBPL1 GGNBP2 TNFAIP6 KHDRBS3 EFNA3 ADAP2 NETO1 B3GNT9 QRFP HK2 ZNF721 PCBP1 JUNB COL9A3 COL4A6 SDF2L1 KBTBD7 ANAPC11 CST2 SLC22A25 MDH1B ALOX15B GALC SCIMP ARF5 DGAT1 FSHR DDX27 SGSM3 C1QBP TOB1 HAUS7 PHGDH GUCY1A1 PDX1 GALNT1 COL1A2 IGSF8 IFT81 SELPLG CCDC87 LYZL1 DCAKD ZNF680 ARHGEF37 MCL1 SHISA3 RPN1 PPIG EDN2 SYPL1 PARVG UQCRC1 BTNL3 ATP11C HMBOX1 B3GALT4 NDUFS5 EGFL7 HSF1 IRF9 PSMG2 RPL11 ARL2 GTF2A2 CPT1B PROCR DENND4C TMCO1 TBX2 EMP3 SWT1 KCNG1 UBALD2 LGI1 SBNO2 ZNF22 SLC5A3 URGCP NXPH4 SPRR2F ISM2 RMND5B CLDND2 SLC22A9 HOXB9 PLA2G5 OSBPL1A RNF39 PEG10 PIGY MTHFD2L KLHDC2 SLC16A3 ATF4 STBD1 DEDD2 TASL CACNG6 CXCL2 AOPEP PPM1K AHDC1 LCE1C NT5C3A CATSPERB ZNF853 SNX15 PTPN12 EIF2A ST6GALNAC2 PPP1R3G ACTG1 TSSC4 ARHGEF1 SNRPN ZFX ERCC3 ZCRB1 OBSL1 GPAA1 TGFB1 ACTB DTD2 LIMK2 NT5C GASK1A SELENOK IFT46 RNPS1 ZNF394 R3HDM1 STING1 KRT16 IRX3 FPR1 AMZ2 HBB NIPA2 PDE4DIP EID2B ACTR1A DNMT3B UBE2G1 GTF2H1 HLA-DRB1 COQ9 ENO2 CCL3L3 NELFCD TBC1D10A CD55 ARHGAP1 SLC75A1 KLF2 PRDX2 SNX17 NFYC NOL10 CLK1 H3C12 TARP EME2 IER5L EGR2 ANAPC16 LAPTM5 OVCH1 TDRP CCDC183 JHY FN1 MTSS2 RPS3A RTL8C RPL15 EXOG AZIN1 H4C11 PMM1 KBTBD11 SCEL SERPINH1 RNF125 BCKDHB DTL NUDT5 HNRNPL ILDR2 BOLA1 EXOSC5 COMTD1 CPSF6 CYB5A MEF2D ECH1 RPL30 TGFBI TEX55 CBFA2T2 DNLZ AKR7L DPF2 ACP7 RALA MLEC FSTL5 CDK11A NFKBIZ RAMP3 TMEM219 HSPA5 FADS2 HDDC3 ZCCHC24 OR7A5 SH2D5 PRDX6 EPB41L5 MLPH RPLP1 WASHC3 DTHD1 GFI1 PYM1 EMC7 LSM1 POLR2C CCDC97 CRTAP CCL3 ETV7 CETN2 AQP6 SLAMF9 BMP1 PRPS1 EDAR CKB ST6GALNAC6 CLNS1A PTP4A3 HPR MEPCE STMN1 IL37 SLN ATRN WFDC1 TRAPPC12 WDR83 PIGQ CIBAR1 EPHB2 PDE8B POLR2G CCDC178 ALPI FAU COL2A1 FOXI2 PES1 CLPTM1L NRBP1 CPED1 PHLDB2 CTNNBL1 FLOT2 P4HA1 GNAI2 LSM5 PEMT IFT20 TNPO2 KRTAP10-8 COPRS SLC27A1 KLC1 TKFC FAM167A ATG12 ANLN COMMD3 TSPAN1 TRPV4 GABARAP PER1 CTSG CATSPER2 SLFN12L FGFR1 JCHAIN SLC38A10 CCDC24 C19orf53 OCIAD1 SNAI1 RGS11 NDUFAF1 KREMEN2 ARPC3 GSX2 H2AC6 TFR2 LMAN2 GLT8D2 FBRS APEX2 MOAP1 KLHL5 EPHX4 VWA5A POM121 ABI3BP SSB TMEM250 CCDC74B PGAM2 RPL35 PUSL1 APPL1 C7orf57 TMEM54 SP3 CBLL2 KRTAP19-4 ACTG2 SLC36A2 EFNB1 RBFOX2 THADA CD24 ATOSB NECTIN2 RHOB TSPO2 RRAGA COX17 NDUFS4 MRPL46 KRTAP21-1 TSPAN16 POLR2B MIDEAS ANGPTL2 TMEM128 RPL7A MAJIN RELL1 CYP11B2 DPT TOLLIP PNMA8A MFAP4 CORO1C DEK PCOLCE PF4 PRR5-ARHGAP8 ITGA5 RAB11B EIF3CL IFT27 CDC37L1 VDAC2 SEMA7A CAPN5 THBS3 KIF24 COX7A1 RWDD2A SRM PRPF39 PTGER2 SDHB MMP13 ZNF624 USP27X PLEKHA1 RPL5 RNF41 TNNT3 NANOS2 PCYOX1L DOK4 JAK2 METTL26 FNDC1 MYO1B SLC44A1 TMEM45A CAMK2N1 STRADB EPG5 TUFT1 IFI27L2 PHYKPL AUP1 RACK1 FLT4 H2BC15 FOXC1 DENND10 F7 ANKRD33B SMCR8 PRR14 GMFB NUDT18 RRAGC MAP7D3 CFAP36 HTR3A UQCRH STK32C KRT19 TRMT112 BBC3 PLBD2 H3C7 UQCRFS1 TSPAN31 IDUA PTTG1 TCHP FAM50B DEFB135 TUBB2B DEFB123 ZNF607 REN SDHD KCNJ2 KIAA0319 TNNC1 ANKRD37 DSPP WWP2 PCDHB4 DACT2 RAB28 WDR87 ZNF251 CSNK2A1 PGF SIPA1 PRRX2 PIK3R4 AGRN GYG2 GOSR2 CELF6 RNF126 CKM AMD1 EIF1B POU5F1B ZFAND2B RAMAC CFAP20 RPL31 XRCC4 ALLC HRH1 HBQ1 TMPRSS2 FYTTD1 CHPT1 TACR1 LYPLA1 GNG2 NDUFB4 ATP6V1B1 FCAMR CAPS STARD8 MAP4 C1RL ZNF638 CPE SCAND1 RAB4A UBQLN4 PHLDA2 SP100 COPE ZNF596 HLA-DRA PFDN5 PYGO2 GIT1 NLGN2 GLTP PRKCZ TSHZ3 PIGU COPZ1 TWIST1 DYNLT3 DEFB110 TAGLN NSA2 DEPP1 GRM2 DHX37 SC5D CFAP65 E4F1 TIMP2 MYH13 INTU EIF1 SCARA3 PAQR9 FAM8A1 KCNK5 EXTL1 SANBR CLN5 NLGN4X MMP2 JUN CREBBP GNG4 BRK1 DCBLD2 RIC8A IGFN1 CIMAP1B KDELR3 GLIS2 TRIB3 TSPAN13 HRH2 RELT YWHAE LSM4 CHST14 CIC HTRA1 CD248 AQP8 OSTF1 HMGA1 SPG21 SKP2 MTPAP TMIGD1 SIX3 DLX4 PTCD3 TMEM167A NXF3 CYTH3 WDR1 FTH1 MRPL36 RAB3IL1 RPS10 ECE2 COL9A2 PSMC6 RPL24 KCTD1 PIWIL4 CST3 RTL9 MGP RIPOR2 NOL3 MMGT1 ZC3HAV1 H3C11 SLC25A43 TAF5L HSPBP1 GTF2H2C_2 TOM1L1 BTG1 TMEM198 TSPAN32 CCDC86 RPS25 CHST12 IL16 SRP72 BMP6 KLF10 TRPV5 SNRNP70 DDX41 FAM229B MAGEA6 LAPTM4B RNF26 GATAD1 TBCA TBCEL DNAI4 POU5F1 SPATA2 IVNS1ABP ANXA2R PBX2 COL5A3 TPCN2 GCK PPP1R12C THAP8 ADAM28 UBA3 ADORA2B MESD FERMT2 SEMA6C NIPAL3 CNGA1 RAB21 NEDD9 ATP5ME STOX1 ANG PLPP3 SERPINA3 SLC23A3 H4C4 MAP3K11 GSDME LRRC15 TRIM14 YIPF4 DSEL ZNF337 UBAP1 GYPC RASD2 CP EDN1 RPL13 OSBPL9 TREM1 DGKZ DIPK2B ELP1 ULBP3 PIMREG FBXL7 ERGIC3
